Paper: PMC11011684
Source: Rummagene, which extracts columns of genes from supplementary tables. Genes are given as human symbols even where the study used another organism, and not in the table's order.

Column: ijms-25-03668.nxml-Table_2-Gene
Genes (12): BMP2 COL1A2 COL4A6 H3C8 IBSP IGFBP3 MMP7 MMP9 NGFR PTTG2 WIF1 WNT7B
